Gene lists read by software from the paper's tables and supplementary files (Rummagene). Names were converted to human gene symbols, whatever the organism studied; row order is not kept.

Genes (12): APOE, CST3, FGA, ENPP2, ADAM12, APOC3, AZGP1, LNPEP, A2M, APOL1, SAA4, CETP
Column: ECAM2021-4724590.nxml--Gene_names
Caption: were quantified due to restrictions in the characteristics and expression abundance of certain proteins (**Table 2**)  PRM quantification resultsENPP2LNPEPADAM12FGACST3APOEAPOC3APOL1AZGP1A2MSAA4CETP

Genes (7): APOE, APOC3, ENPP2, CETP, APOL1, AZGP1, SAA4
Column: ECAM2021-4724590.nxml--Protein_names
Caption: were quantified due to restrictions in the characteristics and expression abundance of certain proteins (**Table 2**)  PRM quantification resultsENPP2LNPEPADAM12FGACST3APOEAPOC3APOL1AZGP1A2MSAA4CETP

Paper: PMC8577917
